Paper: PMC11001872
Source: Rummagene, which extracts columns of genes from supplementary tables. Genes are given as human symbols even where the study used another organism, and not in the table's order.

Column: 41598_2024_Article_59062.nxml-Table_1-Gene
Genes (6): ACAD11, ADH4, B4GALT2, B4GALT4, GAPDH, PPP1R3C

Column: 41598_2024_Article_59062.nxml-Table_3-ID
Genes (5): ACAD11, ADH4, B4GALT2, B4GALT4, PPP1R3C
